Paper: PMC6481945 (part 2 of 2)
Source: Rummagene, which extracts columns of genes from supplementary tables. Genes are given as human symbols even where the study used another organism, and not in the table's order.

Column: NIHMS1010161-supplement-Suppl_Tables.xlsx-S1i-Unnamed_8
Caption: 9 clear-cell, 3 mucinous, 2 undifferentiated, 2 endometrioid, 1 mixed, and 9 unclassified subtypes (**Table S1a**)
Genes (1077): NOTCH1, ATP9A, P2RY6, NUP107, GNAL, MYEOV, GPR158, LSAMP, CATSPER3, PGAM1, WASHC5, SLC38A12, PSIP1, CYB5B, WBP2NL, PARP16, COL4A2, AP3M1, CHD1, ADGRG5, ANKS3, NUP93, SAV1, JCAD, POLE2, DYNC2H1, TMEM94, BLVRB, TACC2, RPN1, SAMD4A, CASP10, NCOR2, LRRC8D, LAMA3, TBC1D22A, PRORP, PKNOX2, FARP2, PSKH1, PNISR, CISD1, CD109, BAIAP2L2, ATP8A2, CACNB2, NCOR1, UBE2D2, ACSM1, AR, CDK5RAP1, AGBL3, SPON1, CIC, SLC10A7, TIMP2, BSG, CHAMP1, PLCL1, NEGR1, PGPEP1L, PARD3, CYB5A, COL24A1, ARL15, SLC30A8, RBMS2, TCF7L1, UPF2, NUCKS1, GRM4, CEP250, KCNAB1, NIT2, BCAS1, VPS13B, KLHL32, KIF19, TRIM47, CACNG3, GRIN2D, TBKBP1, DNAJC11, COTL1, EXOC4, OR1F1, CDC42BPB, CCL19, NCAN, KIF1A, CHST11, ACTR5, RPL37A, COLEC12, SF3B3, OSBPL1A, RIPOR3, NBEAL1, CIZ1, ARHGEF19, GRAMD1C, RXFP1, IKZF2, USP32, DIP2A, UNK, PPM1D, FAF1, INHBC, UQCC1, PPP1R3E, NLRP8, MBD5, TMEM175, COL1A1, FBLN2, PPFIBP1, ASH2L, ZNF135, SLC25A46, CEP128, SPAG1, NBAS, GTF2IRD1, GPC5, RPS19, NCOA6, LDLRAD3, ZNF426, RELL1, ERAP2, CCDC47, NFIB, RUBCNL, TCHP, C5, FAM219B, ACTN1, SHOC2, PARP10, L2HGDH, SLC25A21, ANKRD33B, ALG14, CNTNAP5, MAP3K11, RBM39, LEP, SPINK5, OSBPL11, ANXA13, COL2A1, EMP1, MEGF9, POU2F2, CFAP251, DHX35, AP3D1, MBD3, NRXN1, ST6GAL1, UGT3A2, CREB5, KCTD16, ZNF331, IL1R1, APOO, RPTOR, CDK5RAP2, ZNF536, TPM1, RAE1, RGL1, ATG10, SYNE2, DYM, SPTBN1, ZMYND8, SEC16A, MYH14, KIAA2013, TNS1, GAP43, RNASE6, PICALM, XPNPEP3, DOCK9, TRPC4AP, NLRP5, ALS2, COX4I2, BLVRA, INTS9, NF2, KCNN2, DEPTOR, EPHA7, PKLR, ZBTB44, ITIH5, PWWP2B, VAMP8, BICD1, DOCK2, ADAMTS1, CERK, NRG1, LMBRD1, KCNT1, RHEX, KCNB2, HBEGF, CWC15, UBE3C, GRK3, IZUMO2, IL1RAPL1, FBXO10, ANXA1, CHRM1, SCN2A, BMF, PDE6B, CCDC102A, INPPL1, WWP2, L3MBTL1, DENND5A, NF1, CCDC25, METTL9, KAT8, ALKBH8, PITPNC1, WDR87, GAB2, KATNAL2, PTPRG, EGFL6, CLEC6A, FLYWCH2, ATRNL1, ADAMTS9, SIM1, PTPN7, ZMAT4, RBFOX3, SEMA3E, NMNAT2, DSTYK, IREB2, ADGRG4, APOL1, LARGE1, TTLL1, KANSL1, RBBP8NL, PABIR3, CEP83, RUFY3, KLHL18, STARD13, SRARP, PRKG1, SCEL, RELB, SYNDIG1L, PPP1R12C, MIA2, ADGRA3, COL12A1, ZFYVE27, CPM, OR7G2, GLG1, SPATC1, LINGO1, SEC24B, LRMDA, AGBL1, DNAJC12, LRRC20, CCDC7, OCIAD2, ANK3, ADCY5, LMF1, USP11, SNX29, CNOT6, ZNF132, CEP131, RP1, MESD, PPARD, R3HDM2, COL9A3, TMEM143, RRM2, GLB1L2, OR5A2, EML4, STK11IP, TANC2, GCM1, KHDRBS3, FNBP4, ERCC4, LAMC1, PDP1, PHACTR1, BRINP3, CFAP58, SUGT1, PUM1, CTTNBP2NL, XKR7, GRSF1, TRAF4, P3H2, PRKCE, SLC5A4, PDLIM5, MAP7, TSHZ1, LRRFIP1, LLGL1, DLL3, MYO5A, PTPRA, NXPH1, IMPG2, CLEC4A, ENDOU, FASN, USP34, EEF1AKMT2, ADAMTS8, HS2ST1, ZNF341, CNOT2, ASXL1, KNG1, FHOD3, PRKAR2A, PSMD14, TBC1D5, ASCC3, ATP11A, FGF1, SIPA1L3, OGFOD3, SDSL, DEAF1, TRDMT1, RPL6, MYO18A, C20orf204, ADAMTS20, SETBP1, SRP68, TESMIN, MGAT4C, TYR, TSLIG3A, SMARCD3, ATXN7L1, CES4A, TCERG1L, TOGARAM2, NCAM1, RASGRP3, SIL1, PPP1R13B, PTPN4, ASTN2, MAGI2, LAMC2, ARHGEF10L, KLHL4, LIPH, IFNAR2, CKAP2L, GMEB2, FAM20A, PDXK, LFNG, RARG, RPS6KA5, PKN1, ZNF133, ZNF277, FOXP1, ATRN, GLP2R, TRAPPC9, MYO1D, ACER3, ZBED4, REM1, OPN1LW, GRHL2, RAB11FIP3, LYNX1, SIRPB2, ZC3H7B, PDE4D, TSPAN9, CYSLTR2, SOX5, TP53BP2, CSE1L, DELE1, SPTLC3, PHF12, MYH10, RTTN, TTC7B, CNTN6, CERS4, CAMTA1, B4GALT7, TADA2A, WHRN, BMP6, PHF21B, TFAP2B, EFNA3, PRIM2, PRSS27, AMOTL1, RAB40B, KLHDC10, NUDCD3, GSG1L, TOX2, KDM5B, PPHLN1, GCN1, DLL4, OR1N2, PLA2G6, KLK13, PSMA1, CLN3, ATG3, LYG1, OCRL, MYBL1, IRF2, PTPRD, ADGRV1, TAB1, GNA13, HHIPL1, MAML2, ESYT1, SLC52A3, MRTFB, RNF180, JAK2, CAPN5, MOB3B, ANKFN1, ZNF14, USP47, DHX29, LRFN5, CFAP74, ZNF283, ASZ1, PPIL2, TTC28, SACK1B, SVIL, MAD1L1, MALT1, PTGIS, SPMIP7, ZEB1, ZNF710, RAB17, ITGA6, TUBD1, PGR, KIAA1217, WBP1L, BFSP1, MLF1, PRR14L, CECR2, PKIB, FSCB, SPATS2L, HSPA14, SYN3, CLDN10, SLC47A2, ATM, STRN3, TSHZ2, FSD1L, PKP2, C2CD3, ERCC8, TRPV4, DCC, CDYL, TFDP1, PHF20, BTBD8, FCGBP, FBXL7, OR4N5, ATP10A, BCL3, TRIO, HNRNPL, ZNF106, TRIM8, KDM4B, SULF2, SCAPER, UNC93A, KRT7, MRPL23, ITGA8, POMT2, VSTM2B, ADGRG7, TENM4, GRAMD2B, PXDNL, RFT1, UNC79, SUGP2, PF4V1, IDH2, RALBP1, BORCS5, SLC25A48, ST3GAL5, PCDH7, NUB1, YIPF6, PLB1, KMT2A, MRFAP1, GOLPH3L, SGK1, PGC, STARD9, RIMS2, SIK3, RAB11FIP4, ACSBG2, TSPOAP1, KIF6, THADA, UBTF, ZNF264, TRAPPC6A, RNF152, FBN1, CACNA1A, CDH4, NHSL2, FRYL, RPH3AL, FREM3, LRRN4, TSPAN7, PSEN1, PMEPA1, TAFA2, AUTS2, UBE2O, ITGB2, PIK3C2G, LMAN2L, ARNT, SKAP1, SPIDR, IKZF3, HCN1, AGPS, SIK2, OR2H1, GPAT4, PRKCH, NCOA2, KLF16, LYPD6B, ZNRF1, MECOM, UTRN, CAMK2G, PODXL, AFF3, ZNF527, STXBP1, GPHN, PRP4K, METAP1D, EVPL, CPT1C, UST, KCNV2, SHISA6, USP15, PTPRM, SUFU, PCNX1, UVRAG, GSDMB, POU6F1, DDX27, PLXNA1, ABCA4, HIF1A, CHST15, COL14A1, IFFO2, ANKS1B, BCL2L1, URI1, DGKK, RXYLT1, SLC25A13, DNAH2, ODAD4, PTPRU, ZDHHC18, NSD1, RPAP1, PDGFRB, TRIM44, TMEM63C, CELSR1, ACBD6, FBXL3, PITPNM3, FANCI, RFX2, RWDD1, ITM2C, SAMD12, LGALS14, ILRUN, MYLK, RASD1, AMN, SSTR2, NIPBL, TBCD, SRGAP3, TNS4, DUSP4, GSTCD, RASL12, OR9A4, PRKN, NOS1, RSRC1, ASB18, CLEC5A, NALF1, OTUD7B, NKX2-5, GFI1B, NHSL1, REG1A, CPXM2, LEO1, LRRC4B, NRCAM, BCAM, STX8, CAT, NPHP4, GPR37L1, MNAT1, SCML4, SEMA6D, SCYL2, GMCL2, MYH13, APC2, CSNK1G1, ATXN10, FKBP10, GEN1, RIPK4, RYR1, CADM2, NR6A1, TMEM132B, ARVCF, MON2, PDE11A, RAB38, ACO2, TPK1, PLD1, ALMS1, APPBP2, NR4A1, RORA, KTN1, GGTA1, TAF4B, DNAAF9, FGD5, ASF1B, CNTNAP2, INPP5D, VAC14, FNDC3B, NAGPA, KAT6B, XIRP2, CDC37L1, IL17F, NUMB, NCOA7, SMARCE1, SHANK2, RALY, INPP5F, KLK7, ENTPD5, NLGN3, NDRG3, UBN1, AMZ1, FOXO1, SLC7A6, CACUL1, WWOX, CCDC157, ZNF366, THSD7A, PRPSAP2, DCDC2, KPNB1, LITAF, ATP12A, SLIT3, DCAF8L1, ERC2, PPIE, UHRF1, C3orf22, FHAD1, CHST8, CSMD3, SHTN1, CNOT10, CCDC88C, CANX, CCDC178, TXN2, PKNOX1, GAS7, NRG2, PRPF39, PGS1, PPP1R16A, CCDC102B, UAP1, SMUG1, SH2D4B, DIAPH3, SLC45A4, GRB2, DYRK2, PTAR1, ABCA13, WDR70, EPHB1, TSKU, PRDM12, GLRA1, DSCAM, SLC35G1, PVR, C4orf46, CLPB, UBXN7, COMMD1, GALNT16, RTCB, DECR1, OR8A1, AP2A2, CSTPP1, SUSD3, GHITM, CARMIL1, NLGN1, CLSTN1, NR2F6, INO80, AXIN2, RSF1, ZNF827, FAM168A, RBMX2, KCNJ6, ICA1, ADGRF1, SLC12A3, ZCCHC24, CNTN5, ENG, MLC1, CYP17A1, ADNP, EYS, NCK2, TIGD3, BABAM2, RASSF5, CDH2, SLCO3A1, NWD2, BBS9, ANKIB1, HBS1L, RNF130, PANK2, SAMD7, SYT14, DNAH17, HNRNPC, BCAS4, YWHAZ, INCENP, ACLY, GATAD2B, CLASP2, ADAM9, ST3GAL2, ARHGAP10, GRIA3, PPFIA1, MRTFA, MET, PRR9, ARID2, NALCN, FAM177A1, PRKDC, MAMLD1, NFIA, GRIP2, SPAG9, STOM, SMARCC1, GHR, ZCCHC4, NUP160, PCSK6, ALDH7A1, PTCH2, FNDC1, USP25, LLGL2, MTA3, MACROD1, MKNK2, CELF4, LIPI, UNC5B, ACTN4, NIN, SPRY2, TENM2, ABCB11, AGAP3, REPS2, POLR1A, LUZP2, DTX1, GTF3C3, SCFD1, FHIT, NR2E3, GPR107, ADORA1, UPF3A, CHKA, SARNP, HEATR4, UBN2, SYBU, ANP32D, MDGA2, TSPAN14, ZC3H4, MTUS2, RBMS3, NECTIN2, NDOR1, VDAC2, FBXW9, ASRGL1, SYNPR, GLIS3, ADAMTS4, KLHL13, COL22A1, GSDMD, LPP, GLT6D1, FLYWCH1, ZNRF3, TASP1, ZNF568, SLC13A3, RASGEF1C, CCDC91, PAX3, CCDC77, TMCC2, MKLN1, OVOL1, LRRC31, ZNF544, APP, MPRIP, CBFA2T3, C1orf52, TMEM219, KDM7A, MBTPS1, SLC16A12, MACROD2, NRP2, TGFBR2, NVL, RPSA2, MYNN, MAP4K3, SLC24A1, SGMS2, PPP2R5E, CFTR, ZHX3, DLGAP1, ASH1L, CNTNAP4, ARK2N, TRMT9B, BEST3, ALPK2, WSB2, CLIC2, HRH2, MTBP, UROS, DDX52, DIS3L2, CMTM7, GTF2I, ZNF800, CDC42EP2, ARB2A, CATSPERE, CHRDL2, RYR3, SPINT1, MLST8, LRBA, ANKRD60, NUP35, POLE, ABCA9, PRSS41, ARID4B, PIM1, IFNA13, TBC1D25, ARHGAP24, SCARB1, MAN1B1, MAP3K7CL, GRID1, AAMDC, PDE8A, KLHL42, SORL1, CBFA2T2, HSF2BP, MAP6, BRF1, LARP4B, ALDH1A2, CLK1, HNF1B, AIRE, ZFP64, CIMAP1B, GXYLT1, DAD1, CEP112, RASEF, CORO1C, AHDC1, ANO9, ZC3H6, RUNX1, TRRAP, CABIN1, ZCCHC14, SLC43A2, PHACTR3, SUSD5, SORBS2, CYP4F2, TM9SF4, ITFG1, CDK13, CCT6B, CELF2, JAM3, DGKG, WT1, VDR, FYB1, SEC24A, GPR19, NCEH1, TM4SF5, YAP1, STXBP6, APLP2, ABHD17C, DDX6, SLCO2B1, NES, TLL1, SNX31, VCL, KDM2A, RUNDC3B, BMPR2, CLCN3, MMP13, AASS, SEC14L4, BTBD7, BCAR3, RNF13, KCNE1, ACADL, B3GLCT, IFNL1, TSC2, CCDC12, NDUFAF2, CAPN8, CCDC33, PPP1R12B, PHF3, MYO7B, FRAS1, OTOF, ESR1, SPTLC2, DMD, CPAMD8, MOSMO, AGAP1, HLA-DOA, MFSD11, LDAH

Column: NIHMS1010161-supplement-Suppl_Tables.xlsx-S1j-Unnamed_2
Caption: 9 clear-cell, 3 mucinous, 2 undifferentiated, 2 endometrioid, 1 mixed, and 9 unclassified subtypes (**Table S1a**)
Genes (438): KCNC1, DLGAP4, GTF2IRD1, CMTM8, HSF2BP, HMG20A, GRM8, RSRC1, LDLRAD3, MAP4, KDM2A, PMEPA1, IZUMO2, UVRAG, CCDC157, ZNF527, ENG, NOP53, CNTNAP5, PTTG1IP, IKZF3, NCAN, GSDMD, ISM2, UMOD, GABRA4, SMCO2, STAB1, KLC2, AP3D1, GK, RBFOX3, XRRA1, PTPRZ1, NUP98, PPFIBP1, UROS, GRB7, CEMIP, IPCEF1, ADAMTS9, RAB11FIP5, EIF2B4, SIL1, SAXO6, CALHM4, TMEM219, GAP43, NLGN1, GBA1, POU6F1, LRRC4B, CRELD2, TRAF4, ASH2L, PCSK6, PHOSPHO2-KLHL23, PDGFRB, RASL12, TET2, CDK11B, IFNL1, PHF3, ACLY, COL4A1, RUSC1, MYL6, VDR, PIR, CNOT2, WBP1L, ERLIN1, FANCI, ANKFN1, FMNL2, CCDC7, SNX21, KLC1, SLC4A8, DNTTIP1, VAC14, CNTN5, NFASC, SEC22A, EBF4, DLG2, PCTP, SHANK2, MLST8, FARP2, AP2A2, ABCB11, TSPAN9, SAA4, UBALD1, DDAH1, UBE2V1, SLC8A2, ATP9A, SCAF4, FNDC3B, NAPEPLD, FSD1L, RAB3IP, ASZ1, ZNF14, UBE2O, GEMIN2, MPC2, CHTF8, TUT1, FZD3, KCNN3, RIPK2, SARNP, MECOM, DEFB123, ATAD2, DGKD, MAT1A, GLIS3, ADGRV1, LRP5, LRRFIP1, PEX5L, ZCWPW2, SLCO2B1, ZNF800, MVD, KDM3B, BPIFB2, METAP1D, NUDCD3, ACOXL, CSNK1G2, KSR2, RPS6KA5, CTNND2, CSF1R, BAIAP2L2, CYTH2, AMOTL1, DDX46, CHD4, TTC28, RNF8, DMD, SLC38A12, ADORA1, SST, AASS, MLPH, CYSLTR2, PPP1R12B, ADAMTS20, MIEN1, HELQ, TAB1, ARMC8, UPF1, BLVRA, PPP1R13B, SLC9A4, KIF2A, OSBPL5, SPMIP7, KNG1, KDM4B, MAST4, WFIKKN1, TMUB2, TRAF2, ATP8A2, RALBP1, VAMP8, KIAA2013, ZBTB20, ITM2C, GNB1L, SUMO2, ABRAXAS1, OTOF, PTP4A2, ZNF536, RUSC2, NEGR1, FAM193B, ANK3, MPP7, TWSG1, UBN1, MARCHF6, NALCN, RPAP3, HCN1, DOCK9, USP32, IFNAR2, TANGO6, TICAM1, PRDM12, NEK6, PTPN7, GRID1, OR4K14, RYR3, RASSF1, SMYD3, ERBB4, PGC, EPHA6, TOMM22, WNK4, HORMAD2, PFN4, STK40, MRTFA, HNF4A, INHBC, FAM222B, ITGA7, AGBL3, LMO7, FBXL20, RIPOR2, WIPF3, TNXB, MIA2, NLRP8, DLL3, YAP1, PDPR, SLC68A1, ENDOU, UPP1, ZNRF3, SOX5, CCND1, ARL4A, BEAN1, SLC1A2, MTFR1, PDLIM5, CFAP43, NDUFAF2, ARMH3, RBCK1, P2RY6, NDRG3, KCNB2, C22orf39, KIFC2, TMCC2, CUBN, ATG5, C3orf22, CTCF, ITPK1, ZNF366, GMPS, RYR1, SEMA5B, NF1, ITFG1, ADCY10, ASH1L, SF3B3, BTBD7, RUBCNL, CHD1, CPAMD8, ATL1, ZNF106, KALRN, CUEDC2, IQGAP1, INTS12, STOX1, USP37, CBFA2T3, DIAPH3, CHKA, CCL27, MYADML2, WSB2, RBMS3, FBXW7, COQ4, ZNF619, BABAM2, AUTS2, ANKS1B, ADCY1, CD164L2, APLP2, NOTCH1, PRKDC, MEGF8, KITLG, NUMB, NRXN2, GDA, CCDC51, RWDD1, GRAMD4, SDSL, TFDP1, PODXL, SFXN2, CCDC91, TRDMT1, DOK3, SMARCAD1, NR2E3, CERS6, KCNE1, CARMIL1, MET, TMEM108, CALD1, CASQ2, FLYWCH1, ZNF142, FBXO32, CFAP20DC, ANKRD33B, NUDT17, ANKS1A, DDX21, MAML2, NMNAT2, ADGRF3, GTF2I, SAV1, USP15, PAAF1, FLYWCH2, BSCL2, THEM6, PNISR, FBXL3, FHIT, MBTPS1, INTS9, FAM53A, TRIO, NKAIN1, MAP1LC3A, OR2H1, GSTCD, TMEM63C, OPRM1, CRMP1, SH2D4B, MZB1, CCDC77, ATXN10, SPTLC2, ARHGAP42, ST6GALNAC4, CATSPER3, SLC44A1, RASD1, CRPPA, TUBGCP6, KLF16, IKZF2, HERC1, RAB30, CFAP58, RALGPS1, GLS2, UBE3C, SPINT1, AAMDC, TTF2, SPATA13, PPARD, LINGO1, PUM1, PIM3, SCYL2, ZHX3, TAFA2, PALM2AKAP2, ACER3, CAPN5, TNIK, SORCS2, FOXP1, RBM14, KAT5, TEAD4, CABIN1, RBMS2, CAMSAP2, PKLR, SEC14L4, FHIP1A, SGK1, HSF5, DEPTOR, NOL4L, CNBD2, ANK1, UBE2D2, CNTN1, TYR, PPHLN1, MYO18A, HDLBP, API5, BICD1, LGALS14, NUB1, RASGRF2, ZFR, PSKH1, LAMA3, NETO2, APBA1, ADCY5, BTLA, USP25, LAMC1, RCBTB2, LRRC20, PRDM10, ABCA13, RFX3, PDE4D, FCHSD2, GPR158, ZFYVE27, AIFM2, LUZP2, DYM, KCNE5

Column: NIHMS1010161-supplement-Suppl_Tables.xlsx-S1j-Unnamed_3
Caption: 9 clear-cell, 3 mucinous, 2 undifferentiated, 2 endometrioid, 1 mixed, and 9 unclassified subtypes (**Table S1a**)
Genes (432): CCDC91, ARMC8, ALMS1, HDAC10, TMCC2, STK17A, NAPEPLD, NEGR1, TRUB2, SLC44A1, CNTN1, SIL1, RNF180, ATL1, NFASC, LRRC4B, GSDMD, PPP1R13B, RIPOR2, ENTREP3, TNIK, FCHSD2, SIK3, CFAP43, FHIP1A, CATSPER3, SLC8A2, MYL6, ABRAXAS1, DIAPH3, GNAI2, NALCN, JMJD7-PLA2G4B, NLGN1, UBE2O, PELI3, PHF3, LRRFIP1, CCM2L, SNX21, SAA4, BSCL2, NF1, RBMS3, ITGA7, ADGRV1, DYM, NRXN2, ACSM3, UPP1, HIF1A, ADCY5, IZUMO2, KIAA2013, FHIT, MLPH, KSR2, TMEM108, ACOXL, ANK1, CDK11B, AP3D1, OTOF, CERS6, KIF2A, HSF2BP, CIZ1, FAM222B, COX16, TSPAN14, NKAIN1, MAST4, CALD1, LRRC20, KDM5B, BCLAF1, SF3B3, GSTCD, ITFG1, PDLIM5, SEC22A, NME6, MTMR4, STK24, TRAF2, PIM3, ABCB11, MECOM, ATAD2, FZD3, NUP98, ARMH3, FANCI, MET, ADGRF3, DGKD, USP15, CABIN1, TCF7L1, LDLRAD3, PMEPA1, RYR3, RNF130, CDH13, RPAP3, ALG12, ZNRF3, ZNF619, MAML2, LPP, ZNF366, UROS, CFAP20DC, TSPAN9, ITGB2, MYH14, FBXW7, DEPTOR, ARL3, SOX5, GK, AIFM2, CFAP58, ACTN4, INTS9, HNRNPC, AAMDC, MUC21, KLC2, MAP4, NOL4L, SUMO2, TEAD4, TMEM94, RYR1, RFX3, PRDM10, HMG20A, KDM2A, SPATA13, ZNF800, NCAN, NETO2, ACER3, FARP2, COL4A2, CARMIL1, PDGFRB, RASIP1, EPHA6, ATF7, CUEDC2, UPF1, ANKS1A, CFTR, GAB2, SPIDR, NDRG3, SMARCAD1, APLP2, LUZP2, NBPF10, USP25, TTF2, MAMDC2, ADAMTS20, ANKS1B, UBE3C, SLC52A3, KCNB2, GABRA4, CNTN5, CSF1R, CTNND2, GPR158, EPS15L1, RCBTB2, THEM6, IQGAP1, CCND1, HELQ, ACOT11, DNTTIP1, GTF2I, WSB2, TRAF4, RALGPS1, SF3A1, TMEM175, THSD4, BICD1, RBFOX3, ABCF2, SMCO2, AHDC1, PRDM12, GTF2IRD1, MTUS2, PEF1, IPCEF1, PEX5L, MTFMT, MRTFA, PCTP, NUDCD3, ENG, AGBL3, UBE2D2, SLCO2B1, ASZ1, ABCA13, CSNK1G2, IFNAR2, CCDC51, SARNP, MARCHF6, GP6, UBN1, FLYWCH2, ZBTB20, GRB7, CEMIP, UBE2V1, SORCS2, CREB5, TBC1D22A, TWSG1, CTCF, HORMAD2, PHF21B, GNA13, PALM2AKAP2, FOXP1, CCDC7, CAMSAP2, PRXL2A, FANCD2, CNOT2, SDC3, SLC1A2, SGK1, CHD1, SEMA5B, KLF12, ADCY1, SAV1, PDPR, COL4A1, BAIAP2L2, MYADML2, TRIO, PHOSPHO2-KLHL23, AUTS2, KDM3B, BTBD7, TTC28, ANKFN1, KITLG, DLGAP4, MPP7, SPTLC2, OSBPL5, PPARD, GAP43, SCYL2, POU6F1, SPMIP7, DDX50, CCDC77, GATAD2B, TFEB, ASH1L, GLIS3, PAAF1, SCAF4, UTP4, PNISR, DCX, INTS12, RPS6KA5, GRM8, PLXNA1, NCOA2, NIN, TANGO6, CRMP1, DDX46, NCAPD2, GRID1, TFDP1, ITPK1, ZFR, DOK3, ZNF536, TRDMT1, EBF4, REM1, SORL1, CHKA, ANXA13, VDR, CHID1, DLG2, PPHLN1, CHST8, TAB1, OPRM1, KIFC2, RWDD1, NDUFAF2, GLS2, FDPS, FLYWCH1, NEK6, ADCY10, HNF4A, SLC38A12, RAB11FIP4, FRY, RAB3IP, NOP53, KLC1, BPIFB4, UBALD1, STOX1, HDLBP, MYO18A, PTPRZ1, WIPF3, CAB39, CYSLTR2, TMUB2, PDE4D, FAM53A, NUMB, ADAMTS9, XRRA1, LRRC75A, B4GALT7, ZCWPW2, RASGRF2, BEST3, LINS1, GEMIN2, GALNT6, DMD, KCNC1, CNTNAP5, RCSD1, TYR, USP32, PIR, CAPN5, TOMM22, VAC14, TSC2, CNBD2, ZHX3, RNF8, OSBPL1A, SH2D4B, KCNE1, RUBCNL, EPB41L5, ATG5, CYTH2, MTA2, CALHM4, ASH2L, PSMD14, RFX2, CBFA2T3, CUBN, CCDC6, KCNN3, RAB30, GDA, ANKRD33B, CLASP2, FMNL2, ERBB4, SNX17, IKZF2, P2RY6, WBP1L, INHBC, AASS, HCN1, IKZF3, TMEM63C, LINGO1, PSKH1, POLR1A, PPP1R12B, RBMS2, RIPK2, RALBP1, AMOTL1, LMO7, PGPEP1L, ATAD2B, ACLY, TAFA2, MPC2, KDM4B, DDAH1, NMNAT2, RELB, BEAN1, STAB1, PPFIBP1, SHANK2, SLC25A12, CHUK, KNG1, ABCA7, MMS19, PKN1, ATP9A, LAMC1, YAP1, FBXO42, UVRAG, USP37, CRPPA, ATP8A2, PLXNA4, MIA2, FSD1L, ZNF527, SMYD3, BABAM2
